Gene lists read by software from the paper's tables and supplementary files (Rummagene). Names were converted to human gene symbols, whatever the organism studied; row order is not kept.

Genes (15): OR13F1 MADD SERAC1 HVCN1 SORCS2 DIRAS1 OGT SLC61A1 ERVV-2 ADRA1B RGS6 ASGR1 CACHD1 COL17A1 NRCAM
Column: NIHMS1682719-supplement-Supplementary_Tables1-3.xlsx-S_Table_3_LibA_sgRNAs-Supplementary_Table_3_Related_to_Figure_3_sgRNAs_enriched_following_CC30_LukAB_selection; NIHMS1682719-supplement-Supplementary_Tables1-3.xlsx-S_Table_3_LibA_sgRNAs-Unnamed_6
Caption: reducing the number of unique lukA and lukB alleles to 94 and 83, respectively (**Supplementary Table 1**)

Genes (14): TMUB2 TPSG1 SLC35G3 EPCAM LY9 NRXN1 CDH26 HVCN1 SLC20A1 DLL4 XPNPEP2 CSF3R SLC19A1 TMIGD2
Column: NIHMS1682719-supplement-Supplementary_Tables1-3.xlsx-S_Table_3_LibB_sgRNAs-Supplementary_Table_3_Related_to_Figure_3_sgRNAs_enriched_following_CC30_LukAB_selection; NIHMS1682719-supplement-Supplementary_Tables1-3.xlsx-S_Table_3_LibB_sgRNAs-Unnamed_6
Caption: reducing the number of unique lukA and lukB alleles to 94 and 83, respectively (**Supplementary Table 1**)

Paper: PMC8597016
